Paper: PMC9158467
Gene lists read by software from the paper's tables and supplementary files (Rummagene). Names were converted to human gene symbols, whatever the organism studied; row order is not kept.

Column: DataSheet2.xlsx-S4-Table_S4_A_collection_of_signature_genes_for_comparing_the_efficacy_of_ProLncS; DataSheet2.xlsx-S4-Unnamed_5
Caption: Click here for additional data file
Genes (33): GAST, ADH4, RBP2, TERT, LCAT, APOL1, AFAP1L1, MINK1, TP53, FEZ1, CYP19A1, GAL, ADRB2, VASH1, ZKSCAN3, CDX2, BIRC3, MYC, CSNK1E, PON1, FAM110D, UGT1A8, KMT2A, CDK5R1, CTNNB1, NF2, BRD4, TIPE3, SERPINE1, LPA, PRKAG2, SST, GNA14

Column: DataSheet2.xlsx-S5-Table_S5_The_high-risk_group_also_displayed_superior_variations_in_CNV
Caption: Click here for additional data file
Genes (22): FBXO25, ERICH1, NTAQ1, PPP1R3B, OR4F21, MTSS1, TDRP, ZHX2, ADAM15, ERI1, SACK1A, FBXO32, TBC1D31, CSMD1, ZHX1, DLGAP2, MFHAS1, ARHGEF10, ZNF596, ATAD2, CLDN23, DERL1
